Paper: PMC9886283 (part 150 of 238)
Gene lists read by software from the paper's tables and supplementary files (Rummagene). Names were converted to human gene symbols, whatever the organism studied; row order is not kept.

Column: Table1.XLSX-target_module_dn_symbol-Unnamed_106
Caption: Click here for additional data file
Genes (2451): A2M AAGAB AAK1 AAMDC AATF ABCA1 ABCB4 ABCC1 ABCC3 ABCC4 ABCC6 ABCD1 ABCE1 ABCF3 ABITRAM ABR ACACA ACAT1 ACBD3 ACE ACHE ACIN1 ACKR1 ACLY ACO1 ACOT11 ACOT9 ACP6 ACSBG1 ACSL1 ACTN1 ACTN4 ACTR10 ACTR1A ACTR1B ACTR3 ACVRL1 ACYP1 ACYP2 ADA2 ADAM11 ADAM17 ADAM8 ADAM9 ADAMTS2 ADAMTS6 ADAMTSL4 ADAP2 ADCY1 ADCY3 ADCY8 ADD1 ADGRL1 ADGRL3 ADH5 ADI1 ADO ADORA3 ADSL AFF4 AFG3L2 AGFG1 AGGF1 AGO2 AHCY AHNAK AIMP1 AIMP2 AK2 AK4 AKAP13 AKAP5 AKAP6 AKAP7 AKR7A2 AKR7A3 AKT1 ALAS1 ALDH18A1 ALDH1A3 ALDH1B1 ALDOA ALG6 ALOX5AP ALOXE3 AMBRA1 AMD1 AMFR AMOTL2 AMZ2 ANAPC1 ANAPC10 ANAPC13 ANK1 ANK3 ANKEF1 ANKRD11 ANKRD26 ANKRD49 ANKRD6 ANKZF1 ANP32A ANP32B ANP32E ANXA3 ANXA5 AOC2 AP1AR AP1M2 AP2S1 AP3D1 AP4S1 APBB1IP APBB3 APC APC2 APEX1 APH1B APOBEC3G APOBR APOD APOL2 APOOL APP APTX ARCN1 ARF1 ARF3 ARF5 ARFIP2 ARG2 ARHGAP19 ARHGAP22 ARHGAP25 ARHGEF12 ARHGEF16 ARHGEF2 ARHGEF28 ARHGEF7 ARID5A ARL1 ARL2BP ARL6IP1 ARL6IP4 ARL6IP5 ARNT2 ARPC1A ARPC1B ARPC4 ARPP19 ARRB2 ARSA ARSF ASB8 ASCC3 ASF1B ASGR1 ASH2L ASIC2 ASMTL ASNSD1 ASPH ASPHD1 ASPM ASPSCR1 ASS1 ASXL1 ATAD3A ATF1 ATF2 ATF6 ATF6B ATG2B ATG3 ATG4B ATG9A ATN1 ATP10B ATP13A1 ATP1A2 ATP1B1 ATP1B3 ATP2A3 ATP2C1 ATP5F1A ATP5IF1 ATP5MC1 ATP5MC2 ATP5MG ATP5PB ATP5PO ATP6AP1 ATP6V0E2 ATP6V1C1 ATP6V1D ATP6V1E1 ATP6V1G1 ATP9A ATR ATRN AURKB AVPI1 AVPR1A AZGP1 B2M B3GALNT1 B3GALT2 B3GAT3 B3GNT3 B4GALT7 B4GAT1 BAALC BABAM2 BACH1 BAG3 BANF1 BANP BAX BAZ2A BBS9 BCAR3 BCKDK BCL11A BCL7A BCLAF1 BDH1 BDNF BEAN1 BECN1 BEST1 BEX4 BICC1 BICRA BIN1 BIRC3 BIRC5 BLCAP BLMH BLNK BLTP2 BLVRA BMI1 BMP2K BMPR2 BNC1 BPGM BRCA1 BRD3 BRD3OS BRD8 BRINP1 BRIP1 BRIX1 BRMS1 BRWD1 BTBD3 BTD BUB1B BUB3 BUD23 BUD31 C10orf95 C12orf43 C1QBP C1QTNF1 C1RL C1S C1orf174 C2CD2L C3 CA11 CA12 CA4 CA6 CAB39 CACNA1C CACNA1H CACNA1I CAD CALML5 CALU CAMK1D CAMK2G CAMK4 CAMLG CAMSAP2 CANT1 CAP1 CAPN11 CAPN2 CAPNS1 CARD10 CARHSP1 CARS1 CASC3 CASK CASP1 CASP10 CASP7 CASS4 CAST CBFA2T2 CBX8 CCDC106 CCDC177 CCDC181 CCDC22 CCDC28B CCDC57 CCDC69 CCDC86 CCDC92 CCL22 CCN5 CCNA2 CCNB1 CCNB2 CCND1 CCND2 CCND3 CCNG1 CCNJL CCNO CCNT2 CCP110 CCR2 CCR5 CCT4 CCT5 CCT6A CCT7 CD14 CD164 CD180 CD1C CD2 CD27 CD300C CD320 CD40 CD58 CD79A CD81 CD82 CD84 CD9 CDADC1 CDC123 CDC20 CDC25A CDC25B CDC27 CDC42 CDC42BPA CDC42SE1 CDC45 CDC5L CDCA3 CDH13 CDH20 CDK1 CDK12 CDK14 CDK18 CDK2AP2 CDK4 CDKL2 CDKN1A CDKN1C CDKN2A CDKN2B CDKN2C CDKN3 CDON CEMIP2 CENPB CENPF CENPQ CENPT CEP192 CEP295 CEP350 CEP55 CERS4 CETN3 CFAP20 CFAP410 CFAP74 CH25H CHAF1B CHCHD2 CHEK2 CHERP CHL1 CHMP1B CHMP2B CHMP4A CHMP5 CHMP7 CHPT1 CHST10 CHST3 CHSY1 CHTOP CIAO2B CIAO3 CIAPIN1 CIDEC CISH CIT CKAP2 CKS1B CKS2 CLCN7 CLDN5 CLEC10A CLEC16A CLEC1A CLEC2B CLEC5A CLEC7A CLIC3 CLN6 CLPTM1 CLSTN1 CLTA CLTC CLUH CMC2 CNDP2 CNIH1 CNKSR1 CNNM4 CNOT1 CNOT3 CNPY2 CNR2 CNTRL COA3 COA4 COASY COG2 COG4 COG5 COIL COL1A2 COL21A1 COL4A4 COL4A6 COL8A2 COL9A3 COLEC12 COMMD4 COMMD9 COPA COPS6 COPS7A COPS7B CORIN CORO1A CORO1C COTL1 COX15 COX6B1 COX7B COX8A CPA3 CPE CPNE3 CPPED1 CPSF1 CPSF7 CR1 CRABP2 CRAT CRB1 CRCP CREBBP CREG1 CRK CRKL CRMP1 CRY1 CRYM CRYZ CRYZL1 CSDE1 CSE1L CSNK1A1 CSRNP2 CSRP1 CST3 CSTB CSTF1 CSTF2T CSTPP1 CTAGE9 CTBP1 CTNNBIP1 CTNND1 CTSB CTSC CTSD CTSH CTSL CUL4B CUL7 CUL9 CUX1 CUX2 CWC25 CXCL1 CXCL14 CXCL8 CYC1 CYP3A4 CYP4F11 DAG1 DAGLA DARS2 DAZAP1 DBF4B DBN1 DCAF1 DCAF4 DCK DCLK2 DCLRE1A DCTN4 DDB2 DDR2 DDX18 DDX24 DDX3X DDX43 DDX5 DDX50 DDX54 DDX56 DECR1 DEK DENND2A DENND6B DENR DEPDC5 DERA DFFA DHPS DHTKD1 DHX15 DIPK1A DIPK2B DLAT DLC1 DLD DLG1 DLG3 DLGAP5 DMAC2L DMPK DNA2 DNAH7 DNAI4 DNAJA1 DNAJA3 DNAJB6 DNAJB9 DNAJC1 DNAJC10 DNAJC17 DNAJC2 DNAJC22 DNAJC24 DNAJC8 DNAJC9 DNM1L DNMT3A DNPH1 DOCK3 DOCK4 DOCK9 DOK2 DOP1A DPF3 DPH2 DPH5 DPM3 DPYD DPYSL2 DPYSL3 DROSHA DSG1 DSG3 DTYMK DUS1L DUSP11 DUSP12 DUSP14 DUSP6 DUT DVL1 DVL2 DYNC1I1 DYNLL1 DYNLT3 DYRK2 DYRK4 DZIP3 E2F4 EBI3 EBP ECHS1 EDAR EDEM1 EDN1 EDNRA EEA1 EED EFCAB11 EFCC1 EFNA5 EFR3B EHMT1 EIF1 EIF2B2 EIF3K EIF4A1 EIF4EBP1 EIF4G2 EIF4G3 EIF4H EIF5 EIF5A2 ELK3 ELP4 ELP5 EMC6 EMC8 EMCN EMD EML3 ENAH ENDOU ENG ENGASE ENO1 ENOPH1 ENPP1 ENTPD1 ENTREP2 EOGT EPB41L2 EPB41L3 EPHB1 EPN3 EPS15L1 ERBB2 ERC2 ERCC6L ERG ERGIC3 ERMAP ERO1A ERP29 ESD ESF1 ESRP1 ETFB ETFDH ETHE1 ETNK1 ETS1 ETV3 EVA1B EWSR1 EXOC1 EXOSC10 EXOSC9 EXT1 EZH1 EZH2 F12 F2RL1 FABP5 FAF1 FAH FAM110D FAM120A FAM149B1 FAM174B FAM216A FANCA FANCG FARP1 FASN FASTKD2 FASTKD3 FAT2 FAU FBL FBXL15 FBXL18 FBXO21 FBXO38 FBXO46 FBXO5 FBXO7 FCGBP FCHO1 FCHSD2 FCRL2 FECH FERRY3 FEZ2 FEZF2 FFAR3 FGF12 FGF5 FGF7 FGFR2 FHL1 FHL2 FHL3 FHOD3 FICD FILIP1L FJX1 FKBP11 FKBP14 FKBP2 FKBP3 FKTN FLNB FMNL1 FMOD FMR1 FOXD2 FOXI1 FOXK2 FOXO3 FOXO4 FOXP3 FRG1 FRMPD4 FRS2 FRS3 FSCN1 FSTL1 FTL FXR2 FZD2 FZD6 FZD9 G3BP1 GAB1 GAB2 GABBR1 GABPB1 GABRD GABRG2 GAD2 GALE GALK1 GALK2 GAN GAPVD1 GATD3 GBE1 GBP2 GCAT GCDH GCH1 GCKR GCLC GCNT1 GCNT3 GDAP1L1 GDF10 GDF15 GDI1 GDI2 GEMIN2 GEMIN4 GEMIN6 GET1 GFRA2 GFUS GGH GGNBP2 GIN1 GJA1 GJA5 GLB1 GLMN GLRX GLS GLS2 GLT8D2 GLYAT GM2A GMDS GMPPA GMPS GNA11 GNAI2 GNAS GNB1 GNE GNG12 GNG13 GNG5 GNL2 GOLGA1 GOLGA4 GOLT1B GOSR1 GPAA1 GPALPP1 GPATCH2L GPI GPLD1 GPR132 GPR137B GPR143 GPR162 GPRASP1 GPS1 GRAP GRAP2 GRB2 GRB7 GRIK1 GRIK4 GRK3 GRM1 GRN GRPEL1 GRTP1 GRWD1 GSPT2 GSS GTF2IRD1 GTF3C1 GTF3C4 GTPBP2 GTPBP4 GTPBP8 GUCY1B1 GYG2 GYPC H1-0 H1-2 H1-3 H2AC13 H2BC11 H2BC12 H2BC21 H6PD HAAO HACD3 HADH HAGH HAPLN1 HARS2 HAS2 HAT1 HAUS3 HBP1 HBS1L HDAC2 HDAC6 HDDC2 HEATR1 HEATR3 HERC2 HES2 HGD HIF3A HINFP HIPK1 HIRIP3 HIVEP1 HJURP HLA-DMA HMG20A HMG20B HMGA1 HMGB2 HMGCR HMGCS1 HMGN2 HMGN3 HMGN4 HMMR HNRNPA1 HNRNPA2B1 HNRNPC HNRNPDL HNRNPM HNRNPR HNRNPU HNRNPUL1 HOXA1 HOXA11 HOXA4 HOXB3 HOXC10 HOXD11 HOXD3 HPCA HPN HPS5 HPSE HRC HRH3 HRK HSD11B2 HSD17B10 HSD17B11 HSD17B12 HSDL2 HSF1 HSF2 HSP90AA1 HSP90AB1 HSPA4 HSPA6 HSPA8 HSPB1 HSPD1 HTR2A HYAL1 HYAL4 HYOU1 IARS1 IARS2 ICAM1 ICAM3 ICAM5 ICMT ICOSLG ID1 IER3 IFRD2 IFT122 IFT74 IGBP1 IGF1R IGSF3 IGSF6 IL10RA IL36G IL36R IL3RA IL6ST ILF2 ILRUN IMP3 IMPA2 IMPDH2 INCENP ING1 INPP1 INPP5A INPP5D INSIG2 INSR INTS1 INTS3 INTS9 IPO13 IPO5 IPO9 IQCE IQGAP2 IRAK1 IRAK4 IRF2 IRF3 IRF6 IRF7 IRF9 ISG20L2 IST1 ITFG1 ITGA1 ITGA3 ITGA5 ITGA6 ITGA9 ITGAL ITGB1BP1 ITGB1BP2 ITGB3BP ITGB5 ITM2C ITPKC ITPR3 IVD JADE1 JADE2 JADE3 JAK3 JARID2 JMJD6 JPH2 JPT1 JUN KANK3 KARS1 KAT2B KAT5 KATNB1 KAZN KBTBD2 KCNA1 KCNAB1 KCNE4 KCNH6 KCNJ4 KCNJ6 KCNK5 KCNMB1 KCNMB3 KCNMB4 KCNN4 KCNQ2 KCNS3 KCNV1 KCTD17 KCTD5 KCTD7 KCTD9 KDELR2 KDELR3 KDM2A KDM4C KDM5A KDM5C KDM6A KDR KDSR KEAP1 KERA KHDRBS3 KIF11 KIF14 KIF17 KIF18B KIF1A KIF20A KIF20B KIF22 KIF23 KIF2C KIF3C KIFAP3 KIFBP KIFC1 KIRREL1 KLC1 KLF13 KLF2 KLF3 KLF5 KLF8 KLHL36 KLK1 KPNA2 KPNA3 KPNB1 KRT10 KRT19 KRT31 KRT7 LAIR1 LAMB4 LAMC3 LAMTOR2 LAP3 LAPTM4B LASP1 LBR LCMT2 LCP2 LDHA LDHB LDOC1 LEMD3 LETMD1 LGALS1 LGR5 LHPP LIG1 LIMS1 LIMS2 LIN7A LIN7B LMAN2 LMCD1 LMNB2 LMTK1 LONP1 LONRF3 LOXL2 LPAR1 LPAR3 LPAR6 LPGAT1 LPIN2 LPXN LRCH3 LRFN3 LRIG2 LRP10 LRP12 LRP1B LRP3 LRPAP1 LRRC32 LRRC41 LRRC59 LRRN3 LRRTM4 LSM2 LSM3 LSM4 LSM5 LSM8 LSS LTB4R LTBP4 LUC7L2 LUC7L3 LUZP1 LY6E LY6H LYRM4 LZTFL1 MACROH2A2 MAD1L1 MAEA MAK MALL MALT1 MAN1C1 MAN2B1 MAN2C1 MAP1B MAP2K2 MAP3K11 MAP3K3 MAP3K4 MAPK6 MAPK8 MAPK9 MAPRE3 MARCKS MARCKSL1 MAST1 MAST2 MAST3 MATN1 MAZ MBNL1 MBNL2 MBTD1 MBTPS2 MC4R MCAT MCCC1 MCCC2 MCFD2 MCM3 MCM4 MCMBP MCPH1 MDC1 MDH1 ME1 ME2 MEAK7 MECP2 MECR MED1 MED12 MED14 MED17 MED6 MEIS2 MELK MEST METAP1 METTL22 METTL5 MEX3C MFAP2 MFAP5 MFN1 MFNG MICAL2 MICALL1 MICU1 MICU2 MIER2 MIF MILR1 MINDY2 MIOS MISP MKI67 MKNK1 MKRN2 MLEC MLF1 MLST8 MMP2 MMP24 MMP28 MOCS1 MOG MORC4 MPC1 MPC2 MPG MPRIP MPZ MPZL1 MRFAP1L1 MRGBP MRM1 MRPL12 MRPL17 MRPL19 MRPL20 MRPL23 MRPL3 MRPL35 MRPL39 MRPL4 MRPL57 MRPS15 MRPS16 MRPS18A MRPS2 MRPS28 MRPS33 MRPS34 MRPS35 MRPS7 MRTFB MS4A2 MS4A4A MSH6 MSL2 MSRB2 MT1F MT1X MTCH2 MTERF3 MTHFD1 MTMR11 MTMR12 MTMR3 MTNAP1 MTPAP MTUS2 MUL1 MVK MXD3 MXRA8 MYBPH MYC MYCBP MYCL MYF5 MYH9 MYL6 MYL6B MYL9 MYNN MYO15B MYO16 MYO1C MYO1D MYO9B MYOZ1 MYOZ3 MYRF MZB1 MZF1 N4BP1 N4BP3 NAA40 NAA50 NAAA NAALAD2 NAB2 NACAD NAGA NALF2 NAMPT NAP1L1 NAP1L3 NASP NAT1 NBEAL2 NCAPG2 NCAPH NCBP2 NCF4 NCK2 NCOA4 NCOA6 NCR3 NCSTN NDUFA8 NDUFAB1 NDUFB1 NDUFB3 NDUFB5 NDUFB6 NDUFC1 NDUFS1 NDUFS7 NEB NEDD4 NEIL3 NEK3 NEK4 NELFB NENF NET1 NEU1 NEUROD6 NFATC4 NFE2L2 NFIB NFKBIA NFKBIL1 NGF NHERF1 NID1 NIN NINL NIP7 NIPA2 NIPAL2 NIPSNAP1 NIPSNAP2 NISCH NIT1 NLRP2 NMB NME4 NNMT NNT NOD1 NOP2 NOP56 NPAS2 NPDC1 NPEPPS NPIPB3 NPM3 NPTX2 NPY NQO1 NR2F1 NR2F2 NR2F6 NR3C1 NRDC NRDE2 NRIP1 NRP2 NRXN1 NSD2 NSD3 NSL1 NSMAF NSMF NTAQ1 NTRK3 NTSR2 NUBP1 NUCKS1 NUCLEOLIN NUDC NUDCD3 NUDT1 NUP155 NUP50 NUP54 NUP62 NUP88 NUP98 NVL NXF3 NXPH3 NXPH4 OCRL OGG1 OIP5 OLA1 OLAH OLFML1 OPRL1 OR12D3 ORC2 ORC4 OSBPL10 OSGIN1 OSTF1 OVOL1 OVOL2 OXA1L OXSM P2RX5 P2RX7 P3H2 P3H3 P4HA2 PA2G4 PAAF1 PABPC4 PACC1 PACS2 PACSIN2 PAFAH1B3 PAFAH2 PAICS PAIP2B PALLD PALM PAMR1 PAQR3 PAQR4 PARG PARM1 PARN PARP11 PARP2 PARP4 PARPBP PATZ1 PBK PBRM1 PCBD1 PCBP1 PCBP2 PCDH12 PCDH7 PCDH8 PCDH9 PCDHA9 PCDHB12 PCDHGC3 PCLAF PCLO PCM1 PCMTD2 PCNA PCSK7 PCYOX1L PCYT1B PCYT2 PDCD11 PDCD1LG2 PDCD2 PDE10A PDE3B PDE4B PDE5A PDE6B PDE8A PDE8B PDGFA PDGFB PDGFC PDGFRA PDIA4 PDIA5 PDIA6 PDLIM2 PDPN PDS5A PDS5B PDXK PDYN PDZD8 PDZK1IP1 PEBP1 PEF1 PEG10 PELI1 PELP1 PEMT PEPD PEX14 PEX19 PEX2 PEX3 PEX5L PEX6 PFAS PFDN4 PFDN5 PFKFB3 PFKM PFKP PFN1 PFN2 PGAM1 PGAP1 PGBD5 PGLS PGM1 PGRMC1 PHB1 PHB2 PHC1 PHGDH PHKA2 PHKB PIAS1 PIDD1 PIEZO1 PIGR PIK3CD PIK3IP1 PIK3R4 PIKFYVE PILRA PIN1 PIP4K2A PIP4K2B PIP5K1C PITRM1 PJA1 PJA2 PKMYT1 PKN1 PKNOX2 PLA2G4A PLA2G4C PLA2R1 PLAAT3 PLAG1 PLAGL2 PLAUR PLBD1 PLCH2 PLEKHA1 PLEKHH3 PLEKHM1 PLEKHO2 PLGRKT PLIN2 PLIN3 PLK2 PLK3 PLK4 PLPPR1 PLXNB2 PLXNB3 PMF1 PML PMM2 PMP2 PMP22 PMPCB PMS1 PNN PNP PNPLA3 PNPLA6 POGLUT1 POLA2 POLD1 POLE2 POLQ POLR2B POLR2F POLR2I POLR2K POLR3C POLR3D POLR3G POMGNT1 POMP POP7 POU2AF1 POU3F3 PPA2 PPARD PPAT PPFIBP1 PPIA PPIB PPIF PPIH PPM1E PPM1G PPP1CA PPP2R3A PPP2R3C PPP2R5A PPP2R5E PPP4R1 PPRC1 PRC1 PRCP PRDM1 PRDX1 PRDX3 PRDX4 PRDX6 PREP PRKAR2A PRKCB PRKCSH PRKCZ PRKG1 PRKN PRKRIP1 PRMT5 PRPF3 PRPF31 PRPF39 PRPS1 PRPS2 PRR3 PRR7 PRRC2A PRRG2 PRSS3 PRSS53 PRUNE1 PSEN2 PSIP1 PSMA3 PSMA6 PSMB2 PSMB3 PSMB4 PSMB6 PSMB8 PSMC4 PSMD1 PSMD12 PSMD3 PSMD4 PSMD6 PSMG1 PSMG2 PSORS1C2 PSPH PSRC1 PSTPIP1 PTBP1 PTCD1 PTCH1 PTCH2 PTDSS1 PTER PTK7 PTN PTOV1 PTPN1 PTPN12 PTPN14 PTPN2 PTPN3 PTPN4 PTPRC PTPRE PTPRF PTPRK PTPRM PTPRN PTPRR PTTG1 PUF60 PUS7 PXMP2 PYCR1 PYGB PYGL PYGO1 QDPR R3HCC1 RAB11A RAB11FIP2 RAB11FIP5 RAB17 RAB1B RAB20 RAB22A RAB27A RAB38 RAB5A RAB5B RAB6B RABEP2 RAD51B RAD51D RAD52 RAD54L RAD9A RAE1 RAI2 RALB RALGAPA1 RALY RAN RANBP1 RANBP6 RANBP9 RAP1A RARA RARRES2 RASGRF1 RASGRP3 RASSF8 RBBP4 RBFOX2 RBKS RBL1 RBM14 RBM22 RBM28 RBM34 RBM41 RBM42 RBM5 RCBTB2 RCC1L RDH11 RECQL REEP5 RELA RELB RELN RERGL REST RETREG3 REXO4 RFC2 RFC3 RFC4 RFWD3 RGP1 RGS11 RGS16 RGS20 RGS9 RHBDD3 RHBDF1 RHBDL1 RHEB RHOA RHOBTB3 RIBC2 RIC3 RIMS1 RING1 RIT2 RMI1 RNASEH1 RNASEH2A RND3 RNF187 RNF19A RNF31 RNF41 RNH1 RNMT RNPEPL1 RNPS1 RO60 ROR2 RPA1 RPA3 RPAP2 RPF1 RPH3A RPIA RPL13 RPL13A RPL14 RPL15 RPL26L1 RPL27 RPL3 RPL30 RPL31 RPL32 RPL34 RPL36 RPL36AL RPL37 RPL4 RPL41 RPL5 RPL6 RPL7A RPLP0 RPP30 RPRM RPS12 RPS13 RPS14 RPS15A RPS16 RPS2 RPS20 RPS21 RPS27A RPS27L RPS29 RPS3 RPS3A RPS4X RPS4Y1 RPS6KA1 RPS6KA2 RPS7 RPS8 RPS9 RPSA RRAD RRM1 RRP1B RSAD1 RSPH14 RTF2 RTL8C RTN2 RTRAF RUSC1 RUSF1 RUVBL1 RWDD1 RWDD2A RXYLT1 S100A13 S100A4 S100A6 S100A9 S100PBP S1PR5 SAC3D1 SACM1L SACS SAE1 SAMM50 SAR1A SARAF SAXO6 SCAMP3 SCAND1 SCARB1 SCCPDH SCG3 SCG5 SCGB1D2 SCMH1 SCN3A SCNN1A SCP2 SCRIB SDC1 SDF2L1 SDHC SDR39U1 SEC11A SEC13 SEC14L5 SEC16A SEC22A SEC23A SEC23IP SEC24A SEC61A1 SELENBP1 SELL SEMA4F SEMA6A SERF2 SERINC3 SERPINA7 SERPINB6 SERTAD3 SET SETD3 SETDB1 SEZ6L SF1 SF3A1 SF3B1 SFXN1 SGCA SGCB SGK1 SH2D3A SH3BGRL SH3YL1 SHANK2 SHB SHC1 SHCBP1 SHLD2 SHMT2 SHOX2 SIGLEC7 SIGMAR1 SIM1 SINHCAF SIPA1L3 SIRPA SIRT1 SIRT4 SIRT5 SIVA1 SKA1 SLBP SLC11A2 SLC12A6 SLC12A7 SLC19A2 SLC22A5 SLC23A2 SLC24A1 SLC24A2 SLC25A11 SLC25A12 SLC25A3 SLC27A5 SLC27A6 SLC29A3 SLC2A6 SLC31A1 SLC34A2 SLC35A5 SLC35B1 SLC35D1 SLC35E3 SLC35F2 SLC35H1 SLC38A1 SLC38A12 SLC38A2 SLC39A6 SLC43A3 SLC4A7 SLC7A5 SLC7A7 SLC9A1 SLIRP SLITRK5 SLTM SMAD2 SMAP1 SMARCA2 SMARCC1 SMARCD1 SMARCD2 SMARCE1 SMC2 SMC4 SMG9 SMIM7 SMIM8 SMNDC1 SMO SMOX SMTN SMYD5 SNAP23 SNAPC1 SND1 SNF8 SNIP1 SNRNP25 SNRNP40 SNRPB2 SNRPD1 SNRPF SNRPG SNRPN SNTA1 SNX13 SNX16 SNX17 SNX27 SNX6 SNX7 SORBS3 SOS1 SOX10 SOX13 SOX18 SOX3 SOX5 SP1 SPAG5 SPART SPATS2L SPC25 SPDL1 SPG21 SPI1 SPIDR SPINT1 SPINT2 SPOCK2 SPON2 SPR SPSB1 SPTBN5 SPTLC1 SQLE SQSTM1 SRBD1 SREBF1 SRGAP2 SRP14 SRP54 SRPX SRRM2 SRSF3 SRSF5 SRSF7 SSB SSH1 SSNA1 SSPN SSR4 SSRP1 SSX7 ST18 ST3GAL2 ST6GAL1 STAM2 STAP1 STARD7 STARD8 STAT2 STAT4 STAT5A STEEP1 STIM1 STK17A STK25 STK38 STMN1 STN1 STON1 STUB1 STX10 STX17 STXBP1 STXBP6 STYK1 SUB1 SULT1A2 SULT4A1 SUMO3 SUPT16H SUPT20H SUPT3H SUPV3L1 SUZ12 SVEP1 SYF2 SYNE1 SYNGR1 SYNGR2 SYP SYPL1 SYT5 TAB2 TACC3 TACSTD2 TADA3 TAF10 TAF1C TAF4 TAF4B TAF6 TAF9B TAGLN3 TANC2 TANK TARBP1 TARS2 TAS2R16 TASOR TBC1D16 TBC1D4 TBC1D5 TBKBP1 TBL2 TBP TBR1 TCEAL4 TCERG1 TCF7 TCF7L1 TCIRG1 TCN1 TCN2 TCP11L1 TDP1 TDRKH TECR TEFM TENT4A TES TESC TEX10 TEX261 TEX30 TFAM TFB2M TFDP1 TFDP2 TGFB1 TGFB3 TGIF1 TGM2 THBS4 THNSL1 THOC5 THRAP3 THTPA THY1 THYN1 TIGAR TIMM17A TIMM8A TIMM9 TIPARP TIPIN TJAP1 TJP1 TJP2 TK1 TKT TLCD3A TLE2 TLL2 TLR3 TM4SF1 TM4SF5 TM6SF1 TM7SF2 TMCO1 TMCO6 TMED10 TMED2 TMED3 TMEM106C TMEM109 TMEM147 TMEM151B TMEM164 TMEM165 TMEM185B TMEM214 TMEM258 TMEM259 TMEM267 TMEM33 TMEM35A TMEM41B TMEM50A TMEM74B TMEM8B TMEM94 TMEM97 TMPO TMPRSS4 TMUB2 TMX2 TNFAIP2 TNFRSF11A TNFRSF1A TNFRSF4 TNFSF10 TNIP1 TNK1 TNNC1 TNNI2 TNNI3 TNRC6B TOB2 TOM1L1 TOMM34 TOMM40 TOMM70 TOP1 TOP2A TOP2B TOR4A TP53BP2 TPI1 TPO TPX2 TRAP1 TRAPPC13 TRAPPC3 TRAPPC4 TRAPPC9 TREX2 TRIM13 TRIM15 TRIM25 TRIM28 TRIM29 TRIM3 TRIM37 TRIM45 TRIM66 TRIM9 TRMU TRPC4 TRPC6 TRPM4 TRPV2 TRRAP TSC22D2 TSGA10 TSKU TSLIG3A TSNAXIP1 TSPAN14 TSPAN15 TSPAN2 TSPAN3 TSPAN31 TSPAN4 TSPAN6 TSPYL2 TTC3 TTC38 TTI1 TTK TTLL5 TUBA1A TUBA4A TUBA8 TUBB TUBB2A TUBB4A TUBB6 TUBD1 TUBG1 TUBGCP3 TUFM TUFT1 TWF1 TWF2 TWIST1 TXLNA TXN2 TXNDC15 TXNDC9 TXNL4A TXNL4B TXNRD1 TXNRD3 TYMS TYROBP TYW2 U2SURP UAP1 UBA1 UBA3 UBA52 UBAC1 UBE2A UBE2C UBE2D4 UBE2M UBE2N UBE2S UBE2W UBE3C UBE4A UBE4B UBIAD1 UBOX5 UBR4 UBR7 UCHL5 UFD1 UGCG UGT8 UMPS UNC119 UNC119B UNC5B UNC93A UNG UQCC1 UQCR10 UQCRC1 UQCRFS1 UQCRH URI1 URM1 UROS USO1 USP22 USP27X USP47 USP48 USP7 UTP11 UTP18 UTP20 UTP3 VAC14 VAMP4 VAMP7 VANGL1 VAPA VAPB VAT1 VBP1 VCP VDAC1 VDAC2 VEGFA VEGFC VEZF1 VIM VIPR1 VKORC1 VNN1 VNN2 VPS11 VPS35L VPS4A VPS72 VWA8 WAPL WASF1 WASHC5 WDR12 WDR45 WDR48 WDR82 WFDC1 WHRN WIZ WNT11 WSB1 WSB2 WT1 WTAP WWC1 XAF1 XBP1 XDH XPO1 XPO6 XPO7 XPOT XRCC5 XYLT2 YAP1 YIF1A YIPF3 YIPF5 YKT6 YLPM1 YOD1 YPEL5 YTHDF1 YTHDF2 YWHAZ ZBBX ZBED2 ZBTB14 ZBTB32 ZBTB38 ZBTB43 ZBTB6 ZBTB7B ZC3H11A ZC3H3 ZDHHC11 ZDHHC13 ZDHHC6 ZDHHC7 ZFP36L2 ZFP37 ZFR2 ZFYVE21 ZHX3 ZKSCAN1 ZKSCAN3 ZKSCAN4 ZMAT5 ZMIZ1 ZMPSTE24 ZMYND10 ZNF117 ZNF12 ZNF132 ZNF14 ZNF140 ZNF146 ZNF154 ZNF195 ZNF207 ZNF212 ZNF222 ZNF224 ZNF225 ZNF235 ZNF24 ZNF264 ZNF281 ZNF318 ZNF32 ZNF334 ZNF350 ZNF440 ZNF442 ZNF444 ZNF467 ZNF500 ZNF550 ZNF580 ZNF593 ZNF667 ZNF675 ZNF688 ZNF7 ZNF75D ZNF770 ZNF79 ZNF804A ZNF839 ZNHIT1 ZSWIM8 ZWINT
